Paper: PMC11986900
Source: Rummagene, which extracts columns of genes from supplementary tables. Genes are given as human symbols even where the study used another organism, and not in the table's order.

Column: am5c02259_si_001.pdf-6-Ref
Genes (12): RPS15, RPS16, RPS17, RPS18, RPS19, RPS20, RPS21, RPS23, RPS24, RPS25, RPS26, RPS27
